Source: Rummagene, which extracts columns of genes from supplementary tables. Genes are given as human symbols even where the study used another organism, and not in the table's order.

Genes (7): BHMT, CBS, CDON, FAS, GSS, LPL, MTR
Column: main.nxml-Table_4-Genes

Paper: PMC11567017
